Paper: PMC8494736
Source: Rummagene, which extracts columns of genes from supplementary tables. Genes are given as human symbols even where the study used another organism, and not in the table's order.

Column: 42003_2021_Article_2647.nxml--Cancer_type
Caption: each individual mutation in the corresponding genes. We have listed all candidates in Table **2**  Candidate genetic interactions and their underlying explanationHIST1H3Bme *H3F3APTCH1meKMT2DPCDHA8coCSF3RZNF582JAK3EFCAB6JAK2
Genes (24): ACVR1 ADA2 CEBPA CRLF2 DNM2 DROSHA FBXW7 FLT3 H3-3A H3C2 IDH2 JAK3 KIT KRAS MAGI1 NCAM1 NOTCH1 NRAS PCDHA8 PHF6 PIK3CA PTCH1 PTEN USP7

Column: 42003_2021_Article_2647.nxml--Gene1
Genes (28): ACVR1 ATRX CEBPA CTNNB1 DDX3X FLT3 H3-3A H3C2 HLA-A IDH2 JAK1 JAK3 KIT KMT2D KRAS NOTCH1 NPM1 NRAS PCDHA8 PIK3R1 PTEN PXDN SMO STAT5B TP53 USP7 WT1 ZNF721

Column: 42003_2021_Article_2647.nxml--Gene2
Genes (10): CSF3R EFCAB6 H3-3A H3C2 JAK2 JAK3 KMT2D PCDHA8 PTCH1 ZNF582

Column: 42003_2021_2647_MOESM4_ESM.xlsx-Suppl_Data_1-gene1
Caption: of 28 candidates divided over the three leukemia cancer types T-acute lymphoblastic leukemia (ALL) (**1**)  Supplementary Data 1
Genes (30): ACVR1 ATRX CEBPA CRLF2 CTNNB1 DDX3X DNM2 DROSHA FBXW7 FLT3 H3-3A H3C2 HLA-A IDH2 JAK1 JAK3 KIT KMT2D KRAS MAGI1 NCAM1 NOTCH1 NRAS PCDHA8 PHF6 PIK3CA PTCH1 PTEN PXDN USP7

Column: 42003_2021_2647_MOESM4_ESM.xlsx-Suppl_Data_1-gene2
Caption: of 28 candidates divided over the three leukemia cancer types T-acute lymphoblastic leukemia (ALL) (**1**)  Supplementary Data 1
Genes (24): CSF3R EFCAB6 H3-3A H3C2 IDH2 JAK2 JAK3 KIT KMT2D KRAS NOTCH1 NPM1 NRAS PCDHA8 PIK3R1 PTCH1 PTEN SMO STAT5B TP53 USP7 WT1 ZNF582 ZNF721

Column: 42003_2021_2647_MOESM5_ESM.xlsx-Fig5_Data_TALL_mutationload-TALL_subtype
Caption: indels were considered. Source data underlying Fig. 1 can be found in Supplementary Data **2**  Supplementary Data 2
Genes (5): NKX2-1 TAL1 TAL2 TLX1 TLX3
